Paper: PMC6745498
Gene lists read by software from the paper's tables and supplementary files (Rummagene). Names were converted to human gene symbols, whatever the organism studied; row order is not kept.

Column: EMBJ-38-e100849-s003.xlsx-FEMALE_PREGNANCY_xls-Unnamed_1
Caption: Appendix Table S4. The list of all gene members of each group is available (**Dataset EV1**)  Dataset EV1  Click here for additional data file
Genes (31): ADCYAP1, ADM, AGT, BYSL, CLIC5, CRHBP, ENDOU, EPYC, FLT1, GHRL, INSL4, LIPE, LNPEP, PPARD, PRLR, PSG1, PSG11, PSG4, PSG5, PSG9, PTHLH, SCGB1A1, SFRP4, SOD1, SPRR2A, SPRR2D, SPRR2G, TAC3, TEAD3, TFCP2L1, TRO

Column: EMBJ-38-e100849-s003.xlsx-FEMALE_PREGNANCY_xls-Unnamed_3
Caption: Appendix Table S4. The list of all gene members of each group is available (**Dataset EV1**)  Dataset EV1  Click here for additional data file
Genes (29): ADCYAP1, ADM, AGT, BYSL, CLIC5, CRHBP, FLT1, GHRL, INSL4, LIPE, LNPEP, PPARD, PRLR, PSG1, PSG11, PSG4, PSG5, PSG9, PTHLH, SCGB1A1, SFRP4, SOD1, SPRR2A, SPRR2D, SPRR2G, TAC3, TEAD3, TFCP2L1, TRO

Column: EMBJ-38-e100849-s003.xlsx-Aging-Unnamed_1
Caption: Appendix Table S4. The list of all gene members of each group is available (**Dataset EV1**)  Dataset EV1  Click here for additional data file
Genes (39): ADIPOR2, ANXA3, APOD, C1QA, C1QB, C1QC, C3, CLIC4, CLU, CTSS, DCLK1, DERL1, EFCAB14, EFEMP1, FCGR2A, FCGR2B, GBP2, GFAP, GNS, GPNMB, GSTA1, HCST, LGALS3, LITAF, LYZ, MGST1, MPEG1, MSN, MT1F, NPC2, RNF213, S100A4, SERPING1, SGK1, SPP1, TMED10, TXNIP, VAT1, VWF

Column: EMBJ-38-e100849-s003.xlsx-Immune_Response-Unnamed_1
Caption: Appendix Table S4. The list of all gene members of each group is available (**Dataset EV1**)  Dataset EV1  Click here for additional data file
Genes (132): AIM2, APLN, APOA2, APOBEC3F, APOBEC3G, AQP9, ARHGDIB, ATP6V0A2, BCAR1, BCL10, BCL2, BLNK, BNIP3L, BST1, BST2, C2, CADM1, CCL18, CCL19, CCL2, CCL20, CCL21, CCL22, CCL25, CCL26, CCL27, CCL4, CCR1, CCR2, CCR5, CD164, CD1D, CD22, CD274, CD74, CD79A, CD79B, CD86, CEBPG, CMKLR1, CNIH1, CST7, CTLA4, CTSC, CTSG, CTSS, CXCL12, CXCL13, CXCR4, DEFA1, DEFB1, DEFB103A, DPP8, EBI3, ELP1, ETS1, FCGR2B, FCGR3A, FCN1, FOXP3, FYB1, GBP2, GEM, GPR183, GPR65, GTPBP1, GZMA, IFI6, IFITM3, IFNLR1, IL10RB, IL15, IL17B, IL18, IL18BP, IL1R2, IL27RA, IL2RG, IL4R, IL6ST, IRF8, KRT1, LAT, LAT2, LILRB2, LTB4R, LTF, LY75, LY86, MALT1, MAP4K2, MBP, MS4A1, NCF4, NFAM1, OPRK1, POU2AF1, POU2F2, PRELID1, PRKRA, PSMB10, PTGER4, PYDC1, S1PR4, SEMA3C, SEMA4D, SEMA7A, SFTPD, SKAP1, SLA2, SOCS5, SP2, SPINK5, ST6GAL1, TARBP2, TCF12, TCF7, TGFB1, THY1, TLR7, TLR8, TNFAIP1, TNFRSF4, TREM1, TREM2, TRIM22, UBE2N, WAS, XBP1, YTHDF2, ZAP70, ZEB1

Column: EMBJ-38-e100849-s003.xlsx-Immune_Response-Unnamed_3
Caption: Appendix Table S4. The list of all gene members of each group is available (**Dataset EV1**)  Dataset EV1  Click here for additional data file
Genes (127): AIM2, APLN, APOA2, APOBEC3F, APOBEC3G, AQP9, ARHGDIB, ATP6V0A2, BCAR1, BCL10, BCL2, BLNK, BNIP3L, BST1, BST2, C2, CCL18, CCL19, CCL2, CCL20, CCL21, CCL22, CCL25, CCL26, CCL27, CCL4, CCR1, CCR2, CCR5, CD164, CD1D, CD22, CD274, CD74, CD79A, CD79B, CD86, CEBPG, CMKLR1, CNIH1, CST7, CTLA4, CTSC, CTSG, CTSS, CXCL12, CXCL13, CXCR4, DEFA1, DEFB1, DEFB103A, DPP8, EBI3, ELP1, ETS1, FCGR2B, FCGR3A, FCN1, FOXP3, FYB1, GBP2, GEM, GPR65, GTPBP1, GZMA, IFI6, IFITM3, IFNLR1, IL10RB, IL15, IL17B, IL18, IL18BP, IL1R2, IL27RA, IL2RG, IL4R, IL6ST, IRF8, KRT1, LAT, LAT2, LILRB2, LTB4R, LTF, LY75, LY86, MALT1, MAP4K2, MBP, MS4A1, NCF4, NFAM1, OPRK1, POU2AF1, POU2F2, PRKRA, PSMB10, PTGER4, PYDC1, SEMA3C, SEMA4D, SEMA7A, SFTPD, SKAP1, SLA2, SOCS5, SP2, SPINK5, ST6GAL1, TARBP2, TCF12, TCF7, TGFB1, THY1, TLR7, TLR8, TNFAIP1, TNFRSF4, TREM1, TREM2, TRIM22, UBE2N, WAS, XBP1, YTHDF2, ZAP70

Column: EMBJ-38-e100849-s003.xlsx-Cytokine_activity-Unnamed_1
Caption: Appendix Table S4. The list of all gene members of each group is available (**Dataset EV1**)  Dataset EV1  Click here for additional data file
Genes (56): AIMP1, BABAM2, CCL11, CCL15, CCL18, CCL19, CCL2, CCL20, CCL21, CCL22, CCL25, CCL26, CCL27, CCL3, CCL4, CCL7, CCL8, CKLF, CSF2, CSF3, CTF1, CXCL1, CXCL10, CXCL12, CXCL13, CXCL14, CXCL3, CXCL5, CXCL6, CXCL8, CXCL9, ERAP1, GDF15, GH1, GLMN, IFNA5, IFNG, IL17B, IL19, IL1RN, IL20, INHA, INHBA, INHBB, MUC4, OSM, PF4, PRL, SCG2, SIVA1, SPRED2, TNF, TNFRSF11B, TYMP, VEGFA, VEGFD

Column: EMBJ-38-e100849-s003.xlsx-Activation_of_MAPK-Unnamed_1
Caption: Appendix Table S4. The list of all gene members of each group is available (**Dataset EV1**)  Dataset EV1  Click here for additional data file
Genes (25): ADRA2A, ADRA2C, ADRB2, CD81, CXCR4, DAXX, EGF, FGF2, GHRL, GNG3, HACD3, MADD, MAP3K11, MAP3K20, MAP3K5, MAP3K6, MAP4K1, MAP4K5, MDFI, MDFIC, PLCE1, S1PR2, SHC1, SOD1, TGFA

Column: EMBJ-38-e100849-s003.xlsx-Jak-Stat_Cascade-Unnamed_1
Caption: Appendix Table S4. The list of all gene members of each group is available (**Dataset EV1**)  Dataset EV1  Click here for additional data file
Genes (21): CCL2, CCR2, CLCF1, F2, FGFR3, IFNAR1, IFNAR2, IL20, IL22RA2, LYN, NF2, NMI, PIGU, SOCS3, SOCS6, STAMBP, STAT1, STAT2, STAT3, STAT5A, STAT5B

Column: EMBJ-38-e100849-s003.xlsx-NK-kB_binding_motif-Unnamed_1
Caption: Appendix Table S4. The list of all gene members of each group is available (**Dataset EV1**)  Dataset EV1  Click here for additional data file
Genes (86): ALG6, ARID1A, BATF, BCL3, BCL6B, BIRC3, BMP2K, BNC2, C1QL1, CALCOCO1, CCDC80, CCND2, CCR10, CD70, CD74, CD86, CNIH2, CNOT12, CNTNAP1, CSF1R, CSF2RB, CXCR5, CYLD, DCLK1, EHD1, ENKD1, FAM117A, FGF1, FHL3, FOXS1, G3BP1, GATA4, GDPD5, GEM, GREM1, HIVEP1, HOXA4, IER5, IL1RN, IPO4, JAK3, KCNS3, KY, LASP1, LIX1L, MIDEAS, MSC, MYADM, N4BP1, NFAT5, NFKB2, NR2F2, NRGN, NTRK3, ORAI1, PFN1, PNKD, PPP2R5E, PSME3IP1, RAP2C, RBMS1, RELB, RPS6KA4, RYBP, S1PR2, SH2B3, SH3KBP1, SLC12A2, SLC25A18, SLC44A1, SLC6A12, SMPD3, SP6, STX4, TCEA2, TNFRSF1B, TNIP1, TOM1L1, TPM3, TRIM47, TUBA1A, UBE2H, UBE2M, WNT10A, WRAP53, ZFAND3

Column: EMBJ-38-e100849-s003.xlsx-MMP_activity-Unnamed_1; EMBJ-38-e100849-s003.xlsx-MMP_activity-Unnamed_3
Caption: Appendix Table S4. The list of all gene members of each group is available (**Dataset EV1**)  Dataset EV1  Click here for additional data file
Genes (18): ADAMTS2, ECE2, KEL, MBTPS2, MEP1A, MMP11, MMP12, MMP13, MMP14, MMP15, MMP24, MMP28, MMP3, MMP8, MMP9, PITRM1, RCE1, SPG7

Column: EMBJ-38-e100849-s003.xlsx-Cell_Cycle_Process-Unnamed_1
Caption: Appendix Table S4. The list of all gene members of each group is available (**Dataset EV1**)  Dataset EV1  Click here for additional data file
Genes (127): ABL1, ACVR1, ACVR1B, AKAP8, ANAPC11, ANAPC4, ANAPC5, ANLN, ARAP1, ATM, AURKA, BCAT1, BOLL, BUB1B, CCNA2, CCP110, CDC16, CDC23, CDC25B, CDC25C, CDCA5, CDK13, CDK2, CDK2AP1, CDK4, CDK6, CDKN1A, CDKN1B, CDKN1C, CDKN2A, CDKN2B, CDKN2D, CDKN3, CEP250, CHEK1, CHMP1A, CKAP5, CUL1, CUL2, CUL3, CUL5, DDX11, DLGAP5, E2F1, EGF, ESPL1, FBXO5, FOXN3, FOXO4, GFI1, GFI1B, GSPT1, HSPA2, INHBA, KATNA1, KHDRBS1, KIF11, KIF22, KIF23, KIF2C, KNTC1, KRT7, LATS2, LIG3, MAD2L1, MAD2L2, MAP3K11, MDM4, MPHOSPH9, MRE11, MSH5, NBN, NCAPH, NDE1, NEK2, NEK6, NOLC1, NPM1, NPM2, P3H4, PAFAH1B1, PCBP4, PDS5B, PIM2, PKMYT1, PLK1, PML, POLA1, POLD1, POLE, PPP5C, PPP6C, PRC1, PRUNE2, RACGAP1, RAD1, RAD17, RAD21, RAD50, RAD52, RAD54L, RAN, RB1, REC8, RINT1, SASS6, SMC1A, SMC3, SPDYA, STMN1, SUGT1, SYCP1, TAF1, TARDBP, TENT4A, TGFA, TGFB1, TIMELESS, TIPIN, TOP3A, TPD52L1, TRIAP1, TTK, TTN, TUBG1, UBE2C, ZW10

Column: EMBJ-38-e100849-s003.xlsx-E2F_targets-Unnamed_1
Caption: Appendix Table S4. The list of all gene members of each group is available (**Dataset EV1**)  Dataset EV1  Click here for additional data file
Genes (140): AK2, ANP32E, ASF1A, ASF1B, ATAD2, AURKA, AURKB, BRMS1L, BUB1B, CBX5, CCNB2, CCNE1, CCP110, CDC20, CDC25A, CDC25B, CDCA3, CDK1, CDK4, CDKN1A, CDKN1B, CDKN2A, CDKN3, CENPM, CHEK1, CHEK2, CKS1B, CSE1L, DCK, DCLRE1B, DEPDC1, DIAPH3, DLGAP5, DONSON, DSCC1, DUT, E2F8, EED, EIF2S1, ESPL1, EXOSC8, EZH2, GINS1, GSPT1, H2AZ1, HMMR, HNRNPD, ILF3, ING3, IPO7, JPT1, KIF22, KIF2C, KIF4A, LBR, LIG1, LYAR, MAD2L1, MCM2, MCM7, MELK, MKI67, MLH1, MRE11, MSH2, MXD3, NAA38, NASP, NBN, NME1, NOLC1, NUDT21, NUP153, NUP205, ORC2, ORC6, PA2G4, PAICS, PAN2, PCNA, PDS5B, PHF5A, PLK1, PNN, POLA2, POLD1, POLD2, POLE, POLE4, PPP1R8, PRDX4, PRIM2, PRKDC, PRPS1, PTTG1, RACGAP1, RAD1, RAD21, RAD50, RAD51C, RAN, RANBP1, RBBP7, RFC1, RFC3, RPA1, RPA2, RPA3, SMC1A, SMC3, SMC6, SNRPB, SPAG5, SPC25, SRSF1, SSRP1, STMN1, SUV39H1, SYNCRIP, TACC3, TCF19, TFRC, TIMELESS, TIPIN, TK1, TMPO, TOP2A, TRIP13, TUBB, TUBG1, UBE2S, UBE2T, UBR7, UNG, USP1, WDR90, WEE1, XPO1, XRCC6, ZW10

Column: EMBJ-38-e100849-s003.xlsx-Mitosis-Unnamed_1
Caption: Appendix Table S4. The list of all gene members of each group is available (**Dataset EV1**)  Dataset EV1  Click here for additional data file
Genes (52): AKAP8, ANAPC11, ANAPC4, ANAPC5, ANLN, ATM, AURKA, BUB1B, CCNA2, CDC16, CDC23, CDC25B, CDC25C, CDCA5, CDK13, CDKN2B, CHMP1A, DDX11, EGF, ESPL1, KIF11, KIF22, KIF2C, KNTC1, MAD2L1, MAD2L2, NBN, NCAPH, NEK2, NEK6, NOLC1, NPM2, PCBP4, PDS5B, PKMYT1, PLK1, PML, PPP5C, RAD17, RAN, RINT1, SMC1A, SMC3, SUGT1, TARDBP, TGFA, TGFB1, TRIAP1, TTK, TTN, UBE2C, ZW10

Column: EMBJ-38-e100849-s003.xlsx-DNA_replication-Unnamed_1
Caption: Appendix Table S4. The list of all gene members of each group is available (**Dataset EV1**)  Dataset EV1  Click here for additional data file
Genes (66): ABL1, CDC45, CDK2, CDK2AP1, CDKN2D, CDT1, DUT, EGF, ENPP7, EXO1, GLI1, IGF1, IGHMBP2, KCTD13, KRT7, MCM2, MCM3AP, MCM7, MLH1, MRE11, MSH2, MSH3, MSH5, NAE1, NASP, NBN, NF2, NT5M, NUP98, ORC1, ORC2, ORC3, ORC4, ORC5, PMS1, POLA1, POLB, POLD1, POLD2, POLD4, POLE, POLG2, PRIM2, PRKCG, PTMS, PURA, RAD17, RAD50, RAD9A, RBMS1, REPIN1, REV1, RFC1, RFC3, RFC4, RPA1, RPA2, RPA3, SET, TERF2, TINF2, TIPIN, TSPYL2, TYMP, UPF1, WRNIP1

Column: EMBJ-38-e100849-s003.xlsx-DNA_replication-Unnamed_3
Caption: Appendix Table S4. The list of all gene members of each group is available (**Dataset EV1**)  Dataset EV1  Click here for additional data file
Genes (56): ABL1, CDK2, CDK2AP1, CDKN2D, CDT1, DUT, EGF, ENPP7, EXO1, GLI1, IGF1, IGHMBP2, KCTD13, KRT7, MCM2, MCM3AP, MCM7, MLH1, MRE11, MSH2, MSH3, MSH5, NASP, NBN, NF2, NT5M, NUP98, PMS1, POLA1, POLB, POLD1, POLD2, POLD4, POLE, POLG2, PRKCG, PTMS, PURA, RAD17, RAD50, RAD9A, RBMS1, REPIN1, RFC1, RFC3, RFC4, RPA1, RPA2, RPA3, SET, TERF2, TINF2, TIPIN, TSPYL2, UPF1, WRNIP1
